Paper: PMC8001007
Source: Rummagene, which extracts columns of genes from supplementary tables. Genes are given as human symbols even where the study used another organism, and not in the table's order.

Column: genes-12-00411.nxml--Gene
Caption: in HOMER2, MYO7A, TMPRSS3, COL11A2, GPSM2, BDP1, EPS8, EPS8L2, OSBPL2, and PCDH15 genes, respectively (**Table 1**)  Genetic variants with potential pathogenicity identified by SOPHIA DDM software in the index case (II:2) of family S1074DFNA68DFNA11DFNB2DFNB8DFNB10DFNA13DFNB53DFNB82DFNB112DFNB102DFNB106DFNA67DFNB23
Genes (10): BDP1, COL11A2, EPS8, EPS8L2, GPSM2, HOMER2, MYO7A, OSBPL2, PCDH15, TMPRSS3

Column: genes-12-00411.nxml--Unnamed_9
Genes (9): BDP1, COL11A2, EPS8L2, GPSM2, HOMER2, MYO7A, OSBPL2, PCDH15, TMPRSS3
